Gene lists read by software from the paper's tables and supplementary files (Rummagene). Names were converted to human gene symbols, whatever the organism studied; row order is not kept.

Genes (936): NGDN CARNMT1 PPAN CNOT4 CTC1 AUNIP XRCC5 FOXRED1 MOB3C CDIP1 CD84 MCM5 COX14 MRPS2 SLC35A5 IPCEF1 BYSL PSIP1 PABIR2 SLC37A2 GSDMD IL17RA DENND6A UBTD2 JAK1 IDH1 SHISA4 OXSR1 CELF2 DLX1 SDHB LAMTOR1 TUSC2 ZNF587B NPLOC4 ST3GAL1 ZNF225 SPINDOC GPN3 TADA1 WDR18 CXCL8 SOCS5 TBC1D17 DAPP1 NAA40 EIF2B4 CTNND1 PRSS57 TMEM87B TMEM231 CCT5 YY1 SRSF6 EIF2S1 PABPC1 ARMC6 RRP7A SMIM3 HSD17B4 TMEM87A NIPSNAP2 CPNE7 NUP85 LIG1 PLB1 LANCL2 GNL3 C1orf198 PCGF3 DPM1 ZNF576 PSMA7 TUBA1A NDUFAB1 CFAP20 TMA16 EFCAB14 DCAF4 BRD3OS CHAF1B CD46 SEPTIN11 TIMM17A NSFL1C EXOSC9 NASP THOP1 SF3A3 H3C13 SPRN TMOD3 LAMB3 TRIM65 GPRIN1 ABCD1 STX12 PSMD8 MRPL12 DUSP2 SLC35F5 TOR1AIP2 AK2 GALNT11 UBA6 ISOC1 CALHM2 MXD1 FOXC1 RFC3 FLOT2 ZNF703 NDUFV1 LAS1L GABARAPL1 ANXA7 SET PHF21A NUP88 MIB1 PLXNA3 H2AC4 ADH5 RNF24 RAB1A TEDC2 DTYMK PICALM LGALS8 RP2 RUNDC1 PNPLA8 INF2 TPM4 CTU2 APH1A SMAP2 PPP1R3C PSMB6 HNRNPDL CENPA PUS7 KDSR THAP4 PHB1 MKNK1 TFDP1 TCTN1 RBBP7 GIPC1 TBKBP1 BROX SKIC3 ADPGK PPP5C ISOC2 RANBP1 RSRC2 H2AZ1 ITGAM EIF2B5 NETO2 TXNRD1 ZNF436 IRF2BP1 HMGB3 DKC1 ANKRD46 ACD ARNT PPP1R15A WDR5B ATP11B WBP1L ATP5PB GIMAP8 TXNIP SETD3 TOP1 HNRNPL EID2 SAMHD1 CACUL1 HNRNPAB PPIL1 CKS1B EIF6 ODF2 SLC43A1 GTF3C2 ZFAND3 TYMS TRIM28 GAL ENC1 CYB5R2 PLEKHJ1 GRHPR GRK6 HSPA9 TPP2 WBP11 FAH BAX ACVR2B ADI1 CREBL2 RAB5B ARC NMD3 ZNF721 LIPA THAP1 GINM1 NOC4L EBNA1BP2 RGS18 KLF2 ARFIP2 SGTB CLCN3 WNT7B MRPS16 PPIG H1-5 UQCRC2 MPP1 MINDY1 ERGIC1 ACTN1 MRPS23 AKIP1 NEK2 NBR1 WASF1 ESF1 SLC29A4 CERCAM SNIP1 MRPS11 NFATC2IP RCC1L HSP90AA1 ZNF213 HEXA FXN ZNF680 CX3CR1 PBXIP1 PCCB COQ3 AKR1C2 DUSP10 CCDC71 RPS10 PPM1M ST3GAL3 TMEM245 ELAVL1 NRBP1 PYGO2 ZKSCAN8 NOL7 RAB8B PSAP LACTB PEX10 RCBTB2 SHISA7 HMGN2 TIGD5 NUDT8 MAF POPDC1 CSF1R PPP2R1A RAD1 PCNA PHETA1 DNAJC9 CDCA4 KPNB1 EXOSC6 KLF10 POLA2 OXER1 CCNH NOLC1 SFPQ TRIB1 NCAPH PYGL FAM241A PTGR3 HBS1L DHODH SP100 C19orf25 DNAJC5B RFC2 GRN TTLL12 SLC16A13 PIF1 COQ8A GINS3 MRM2 CWC27 NFE2L2 UTP11 GOT1 CYBRD1 ZYX EFHD2 LGALSL UQCRC1 PES1 BLMH ZBTB7B UNG BTN3A2 PRXL2B ERF TBX1 MYPOP AAAS POLRMT PDE1B FBXW5 POU4F2 RCCD1 TRMU LRWD1 LYSMD2 FGD2 MALSU1 ASNSD1 ACSS2 ZC3H15 SUPV3L1 DNPEP HSF2 B4GALT2 ME2 PIN1 TLNRD1 GTSE1 CMIP MED15 FEN1 ZEB2 UBALD1 MRGBP CDK5RAP1 MBIP RARA CCNB1 SLC25A33 TUT7 CDT1 AGAP3 MBTD1 ALDH16A1 MRPS18C MPV17L2 PPM1G POMGNT1 EXOSC7 PITHD1 DENND1C TXNRD2 SRC FOSL2 MAPKAPK3 TIMP2 NFIL3 ALX1 EXT2 MIS12 ATAD3B KRR1 ATAD3A MCM7 TSEN54 ACOT7 RSPRY1 SACM1L SDC3 PRKACB WDR46 ST6GALNAC6 DIS3L ARL16 SLC25A11 MARF1 OIP5 NKD2 DONSON ETS2 SIRPB2 SERBP1 KAT2A PABPC4 SLFN5 ARHGAP18 RGP1 SF3B1 STX7 CHCHD3 INHBB RRP9 MED13L PRELID1 CES3 GYS1 ZNF267 SF3B2 TIMCC DUSP4 RAB5IF CCNE1 USP14 MRPL37 SOX1 CALCOCO1 P3H4 SSH3 RBM14 ENPP4 PLD3 TRIP13 CEBPZOS NEFH HTATSF1 DDX56 COQ4 RIMS3 OGFOD1 LRRFIP1 PWP1 PTGR1 BMF ADISSP QRSL1 CLASRP PPP1R8 TOMM40 NLE1 COL6A1 TROAP TP53INP1 BRD7 GLOD4 HGH1 TDP1 BEX1 UBQLN2 VMAC SHMT1 TTF2 ITGB2 NSMCE4A TMT1A KCTD15 KLF6 OBSL1 MTDH TRIM69 NELFB NUP93 FAHD2A CGREF1 RPL39L C18orf54 EXO5 IL1B OSTM1 WDR20 GNS RRP1 TPCN1 IFNGR2 PIK3CA GINS2 SIGLEC14 CDC123 INPP1 TACO1 GATM SNRNP40 GIMAP6 ERCC6L DTL MRPS7 MKRN1 FAM234A SSRP1 TIMMDC1 TMEM237 ATP6V0B MTHFR BCL6 EHD2 CDC42EP1 SLC25A28 RCOR2 RRS1 SMAD7 ANKRD10 RALGDS KLHDC8B CMC2 SESN1 HNMT CTSS RAN PRMT1 GOLGB1 MYO19 RNASE6 ELP5 APH1B PPP2R5C UGT3A2 PTGES2 RHOU CCL22 EIF2S2 TNFAIP3 PTBP1 SOS2 TOMM70 PLPBP CDC37L1 WDR75 MRPS5 NUCLEOLIN SURF6 AAMP MAP6D1 NTMT1 MKNK2 SMAD3 CCL3L3 ARMCX3 SLC2A3 TACC3 UHRF1 ZMYND19 TOPORS UTP6 PHF2 STAT2 CCT7 GLO1 RBM25 CD320 ARMC5 DENND10 RCC2 STIP1 PRAG1 PEAK3 MLST8 NPEPPS DUT DHX40 AHRR ATP8B4 NOC3L FOXE1 SRSF7 MIDN CCNB2 CFD ACAA1 TMEM38B CHTF18 UBN2 TSSK6 TIMM8A GPT2 NIP7 ZNF12 UBAC1 FOXF2 TMPO RESF1 VWA5A GPR137B YWHAQ FAM222B FARSB SLC25A32 DENND4B EHD4 CCT2 TELO2 SOCS6 KIF22 KCNE3 MRPL4 C9orf40 TEDC1 YEATS4 MRTO4 PLD6 PARVB POGLUT1 ZKSCAN1 NUDT16L1 MTA2 NR2F6 HMBS GPATCH4 TRIM4 ZBTB26 RNPC3 EMC8 SFXN1 RBFA AP2B1 MTERF4 PSMC3IP HPS6 LRR1 ZCCHC3 RRP15 ELOVL3 WDR26 HYI SF3B4 UQCRFS1 HDGF TOMM34 PPP3CA STK17B COPRS ATXN10 MAPK12 H4C6 EPS15 DBF4 MAP2K7 ZNF684 SLC37A4 KPTN RPRD2 SAFB2 BICD2 DDX39A CBX3 MBLAC1 NEIL3 TSN ANKRD45 PREX1 LRP11 ZNF106 GXYLT1 MATK ALDH1B1 HECA SMARCB1 XRCC6 ZNF585B PACSIN3 PCMTD2 RBM42 MRPL36 TPRN WDR74 WDR77 ZRANB2 ALYREF FGD3 SRF H3C1 ABHD8 CENPK TRAPPC4 BKGD ERVMER34-1 GDAP2 KEAP1 LAIR1 MYBL2 CISD3 ZNF326 SUOX SPATA31H1 LPGAT1 JPT2 PITX1 ANAPC5 STX6 TMEM177 KCTD18 ZNF687 SF3B5 DMAP1 TRA2B MAML1 MBP DDX6 UBR7 SGCB CDKN1A SLC38A5 DDX1 DNAJB11 C17orf75 SEC22C STAT5B CPSF4 TCF19 KLF16 PELP1 AP5Z1 BIRC5 HPDL SUV39H1 MSANTD3 ADA2 CD209 PRPF31 C3 GPKOW PSMD3 HMGB1 FASTKD4 RPUSD2 PAICS ARPC5L VSIG10 NELFCD DDX60L SRSF10 PCYOX1 NRTN POLD2 FARSA ZNF787 RMND5B KIAA1191 ACAD9 BTN3A3 DOHH TIFAB SKIC8 MCM4 MRPS10 PKN3 MTMR11 SKIL TIMM21 WIPF2 SFXN3 FAM43A GPR65 FOXL2 PABIR1 F2RL3 LRRC45 LIN7C TRIM8 CRK AJM1 DUSP9 NSUN5 MOSPD2 KIF2C HYAL2 DCTD MON1A BTG2 UXS1 RECQL4 UTP4 SEPHS1 QDPR RFC4 CPPED1 IDS UBA2 TOR1A MRPL20 COPA ZNF655 AP1S2 PRDX4 PDSS1 DNAAF2 UBE2W RPUSD1 SLC25A19 NOC2L MUTYH PAAF1 COPS7B CSTF2 DIMT1 PELI3 GOT2 IDUA MGAT1 PRCC IDH3B CALR NHERF2 ENTR1 NDUFAF1 FOXO3 SORD UBE2M C1orf35 BFAR AURKB GPR132 AHNAK DDIT4L FLNB HMOX2 FTSJ1 TCF3 CDC20 HAUS5 BRWD3 TMEM184C UBL3 CARD6 CPM ZNF615 RPF1 LIMS1 GRAMD1A MPV17L CTDSP2 DNAAF10 ABHD11 TMEM97 SLC25A5 PUM1 ANXA6 RNF170 HLA-DRB5 SLFN13 ARPC1B RRN3 DNAJC2 HMG20B CDKN1B TRIP6 SAPCD2 GCDH RNF19A ZFYVE1 U2AF2 CLPB STK38 VRK1 HNRNPA2B1 SRSF2 STK11 DMAC1 HNRNPA3 TRIM36 SIKE1 MRM1 ZNF467 NIF3L1 MANEA TGFBR1 RAD51C RUVBL1 TFAP4 RIOX2 FAM90A1 SNX20 NAGK UBE2H EIF1AX R3HDM1 PHF7 TCAIM ACAT1 MGAT4B SLC25A17 CDC42 SLC35D2 PLA2G15 GIMAP2 AGO1 NCS1 HNRNPA0 FKBP3 NDUFB2 RINL HACD4 TLCD3A METTL1 PRUNE1 PSMD6 WRNIP1 ZFAND6 BOP1 TRIAP1 URI1 MILR1 ATXN7L3B PYCR3 CDK16 TAOK3 SOX18 TES BRD9 AIFM1 RASGRP2 RSPH3 FANCG RRP36 CD79B MCL1 NUFIP1 ATP6V0A1 RPIA RIT1 GAR1 FCHSD1 DPM2 MRPL9 ZNF385A SMPD2 FIGNL1 ARFRP1 XPOT
Column: 41388_2022_2471_MOESM2_ESM.xlsx-Diff_expr_genes-Table_S5_Differentially_expressed_genes_after_HMG20B_knockdown_in_THP1_AML_cells
Caption: KD (Fig. 6A): 342 genes were upregulated and 600 downregulated (Fig. 6A and Table **S5**)  Table S5

Genes (938): HTATSF1 PTGR1 ACAD9 RNF24 PSIP1 SEC22C SLC25A11 ALDH1B1 BIRC5 ZCCHC3 SORD PHETA1 NUDT8 DENND4B POMGNT1 SOX1 ODF2 STX6 ITGB2 DBF4 PSMA7 SSRP1 TOPORS SMAD3 MRPS5 NTMT1 OGFOD1 SPATA31H1 KLF6 TCAIM FAH RFC2 GDAP2 TCTN1 PIF1 ARPC5L ABCD1 MAF TEDC1 LAS1L TRIM8 CCNE1 ANKRD45 JAK1 C19orf25 CERCAM UTP11 ZNF436 BEX1 ZNF326 AP1S2 WBP1L SLC25A32 PES1 DENND6A NUP85 QRSL1 TSN SLC25A19 STX7 RESF1 PPIG ARMC5 TBX1 MIS12 ALDH16A1 SRSF6 ENPP4 MLST8 IPCEF1 NIF3L1 TBC1D17 CDC123 ZNF587B ATAD3A AURKB ZC3H15 SHMT1 AAAS PIK3CA DKC1 FLOT2 DMAP1 SEPTIN11 LIN7C UBE2M PLB1 SUOX FOXO3 PDE1B TIMMDC1 BRD3OS ARHGAP18 TNFAIP3 ERGIC1 SESN1 GPKOW COQ8A RBBP7 GXYLT1 SPINDOC HMG20B RNF170 TACC3 FOXRED1 XPOT LIPA WDR77 GIMAP2 SFXN1 MED15 EXOSC7 MON1A MRPL36 ZNF213 GRAMD1A PUS7 AIFM1 PSAP SF3A3 MRPL12 PSMC3IP AP2B1 MRPL37 ZNF721 ANKRD46 RGS18 POLRMT RPUSD2 TRIM69 QDPR PHF2 SNRNP40 CREBL2 MKRN1 GINM1 PRDX4 WDR20 FAM241A NOC2L UXS1 GPRIN1 INHBB FARSB PABIR2 LRRFIP1 CX3CR1 ARL16 CPM FASTKD4 CDC42 PRELID1 TCF3 BTG2 PPP2R5C DNAJB11 ELOVL3 UTP6 SRSF10 DHODH TES ATP6V0A1 MRPS16 OIP5 H3C1 HMGN2 BLMH NDUFAB1 FXN ARC ZNF576 ZRANB2 CSF1R VSIG10 FAM222B PITHD1 C18orf54 NEIL3 NPEPPS AAMP TEDC2 RCC2 ZFAND6 PLXNA3 RIOX2 DNAJC5B CDKN1B TIMM21 GNL3 MSANTD3 PAICS EHD4 DNAJC9 TMEM87A UBN2 RBM42 PRAG1 PABIR1 GIPC1 KCTD18 EID2 PLA2G15 HYI NHERF2 PCYOX1 SNIP1 ITGAM H1-5 HMBS CWC27 HSF2 ST6GALNAC6 ARMC6 TPM4 RRP36 ZNF267 MRPL9 ZFAND3 IDH1 PPP3CA CELF2 TMPO SLC2A3 ISOC2 HLA-DRB5 MBTD1 APH1B KRR1 TAOK3 CDC42EP1 SLC35D2 MIB1 LGALSL NR2F6 PHB1 UQCRFS1 UBE2W PAAF1 POPDC1 LIG1 NRBP1 MINDY1 CDK5RAP1 SAFB2 OXER1 LRRC45 PYGL NEK2 SLC25A28 MARF1 MBIP CLASRP ARFIP2 TSEN54 SOS2 NDUFB2 MRPS11 ZKSCAN1 XRCC5 NCAPH H4C6 POGLUT1 PCMTD2 RUVBL1 NFATC2IP TMEM97 DUSP2 KAT2A ZKSCAN8 ARFRP1 APH1A BTN3A2 PHF7 MYO19 UTP4 AJM1 IFNGR2 IDH3B PCNA CFD COPRS AKR1C2 SDC3 SRSF2 ATP11B BRD7 KCNE3 COPS7B SGCB TLNRD1 THAP1 RRP15 ZNF680 EFHD2 DUSP4 LAMB3 H2AZ1 MYPOP UBTD2 OXSR1 TIMM8A HPDL DIS3L FOXL2 EIF2S1 MXD1 PLD3 SMAD7 DDX60L ACAT1 SHISA7 ABHD11 ABHD8 AHNAK WRNIP1 NBR1 DHX40 PELP1 ATP8B4 DAPP1 TXNRD1 MALSU1 AGAP3 ZNF225 EXT2 PRSS57 FEN1 DDX1 R3HDM1 LYSMD2 DTL GALNT11 INPP1 DLX1 JPT2 NFE2L2 FOXE1 TMEM177 IRF2BP1 ARPC1B CDC37L1 IDS EXOSC9 TOR1A H2AC4 TOMM70 KIAA1191 ALX1 COQ3 UBQLN2 NUP88 GNS COQ4 COX14 RINL DUSP10 HBS1L NMD3 TRIAP1 NPLOC4 RRP7A RPUSD1 MIDN SLC35F5 PSMD8 CENPA TRMU CACUL1 RRN3 SF3B1 CTU2 HNRNPA0 RIMS3 RAB5IF RP2 CCT2 KIF2C TRAPPC4 MAPK12 BOP1 SLC29A4 KLF16 GRN NELFCD GINS3 CES3 TIMP2 TTLL12 NRTN CD79B GOLGB1 TLCD3A ANXA6 NETO2 ELAVL1 RIT1 MTDH RMND5B DDX56 CCNB2 MILR1 CD84 NDUFAF1 SFXN3 FCHSD1 MTHFR RAN TSSK6 PACSIN3 NSUN5 ETS2 NCS1 SLFN13 RFC3 AK2 UBL3 SF3B5 PTGR3 TMEM245 TDP1 HNRNPA2B1 ZNF655 TMEM231 CGREF1 RAD51C RPF1 HEXA RSPH3 GLOD4 CNOT4 PPP1R15A COL6A1 TRIM65 SLC16A13 HSP90AA1 PPM1M EIF2B5 UQCRC1 DPM2 YEATS4 TIGD5 HNMT POLA2 MKNK2 ESF1 SEPHS1 DNPEP INF2 BROX SLC38A5 SIKE1 MCL1 PITX1 SKIC3 MPV17L BAX RANBP1 HMGB1 TUBA1A CCL3L3 STK17B MTMR11 STK11 SET NIP7 FLNB CCNB1 MRPS2 CDC20 FANCG SLFN5 RAB5B USP14 AKIP1 RECQL4 ENTR1 CALCOCO1 SLC35A5 DENND10 ANAPC5 KDSR HSD17B4 DTYMK URI1 GPR137B RRP9 ZNF117 STX12 ISOC1 NAA40 NSMCE4A RFC4 LANCL2 NSFL1C ZNF106 SLC37A2 SIGLEC14 GPN3 ATXN7L3B RCCD1 TIFAB CHTF18 HNRNPA3 RPS10 ATXN10 CLPB SLC25A5 TUT7 RAB1A SLC25A17 HNRNPAB GPT2 CKS1B PABPC4 EHD2 LRWD1 TYMS SETD3 NEFH RBM25 GLO1 SNX20 MAP2K7 ARNT GTF3C2 CTNND1 PEX10 GTSE1 CDK16 SF3B4 AGO1 CSTF2 SOCS5 CPNE7 CPSF4 DIMT1 CTC1 PLD6 MTA2 EIF2B4 TUSC2 GSDMD YWHAQ UQCRC2 BYSL EIF1AX RNPC3 CD46 PCCB SRF SLC37A4 ACAA1 NUP93 FARSA ARMCX3 CEBPZOS GIMAP8 PICALM FAM90A1 FBXW5 PPAN CALR GRK6 PSMD3 OBSL1 MRPL4 KLF10 VRK1 PLPBP P3H4 MANEA MRPS23 PCGF3 FOSL2 BRWD3 BFAR SLC43A1 HACD4 SDHB FOXC1 NFIL3 SKIL MRPL20 THOP1 PPP2R1A MGAT4B KLHDC8B TMEM237 GATM BRD9 MOB3C DDX39A LAIR1 TIMM17A CCT5 PRPF31 FIGNL1 TMA16 COG8 PBXIP1 TRIP13 TMEM184C SACM1L SRSF7 WASF1 NOL7 GOT2 TPP2 CRK STIP1 MRPS18C TOMM40 ST3GAL1 ZYX UBE2H GIMAP6 TOP1 HYAL2 PTGES2 PPM1G CYBRD1 TXNRD2 MBP CLCN3 MRM1 WDR18 PELI3 ADPGK ZFYVE1 RUNDC1 RGP1 DNAAF2 ATP6V0B TRIP6 WDR46 ZNF12 DUT PKN3 PPP1R8 PRCC GOT1 WDR74 ADH5 MAML1 GYS1 NLE1 CARD6 SGTB PHF21A TRIM36 IL1B RCBTB2 HSPA9 C3 TGFBR1 DONSON MPV17L2 MUTYH TTF2 DDX6 KCTD15 RPIA ACSS2 CISD3 ZNF703 MCM5 RALGDS AP5Z1 TFAP4 TRIB1 CPPED1 RCOR2 SP100 MAP6D1 HNRNPL NASP NIPSNAP2 LGALS8 MKNK1 ADISSP MED13L MOSPD2 SRC ATAD3B NOLC1 SHISA4 SMARCB1 H3C13 UBALD1 HAUS5 BCL6 ST3GAL3 RAB8B PYGO2 PPIL1 RNASE6 AHRR TRIM28 MBLAC1 HMOX2 MATK FAHD2A SUPV3L1 DNAJC2 GAR1 CDIP1 ANXA7 ACVR2B GCDH F2RL3 C17orf75 NELFB RSPRY1 MGAT1 PDSS1 NDUFV1 EXO5 MRPS10 VMAC TRA2B SMPD2 ADA2 CCNH UHRF1 STAT5B WDR75 NUDT16L1 YY1 ZNF385A SKIC8 FAM234A PIN1 MRGBP MRPS7 SMIM3 KLF2 UBA2 SURF6 NOC3L PWP1 DDIT4L C9orf40 FOXF2 WNT7B ACOT7 CD320 CCDC71 RCC1L CDCA4 ZNF615 C1orf198 DMAC1 PREX1 ELP5 RSRC2 CCT7 CHAF1B DUSP9 STK38 CARNMT1 WDR5B BKGD PRXL2B KEAP1 SMAP2 TPCN1 SUV39H1 C1orf35 WIPF2 PLEKHJ1 TOR1AIP2 LACTB TRIM4 HECA VWA5A CFAP20 DCAF4 NGDN ZNF585B ADI1 LIMS1 RHOU MTERF4 POU4F2 TBKBP1 DNAAF10 ERCC6L FGD3 HGH1 ZNF787 PPP5C ZNF684 SLC25A33 CDT1 DPM1 AUNIP KPNB1 ALYREF CD209 TFDP1 TMOD3 LPGAT1 DCTD EMC8 SERBP1 NUFIP1 PRKACB PABPC1 CDKN1A U2AF2 TOMM34 HDGF TMEM87B TMT1A ANKRD10 TELO2 PTBP1 PPP1R3C GAL TACO1 EXOSC6 PSMB6 RASGRP2 MRTO4 SPRN B4GALT2 BICD2 GRHPR DENND1C TMEM38B LAMTOR1 UBAC1 CYB5R2 EPS15 IDUA CHCHD3 EIF6 EFCAB14 NOC4L BTN3A3 ZNF687 PSMD6 ATP5PB SSH3 KIF22 MYBL2 SOCS6 XRCC6 SOX18 FTSJ1 MCM7 HMGB3 STAT2 RAD1 NKD2 ZEB2 SIRPB2 CTSS RBM14 ERVMER34-1 PEAK3 RPL39L TXNIP LRP11 HPS6 KPTN GPATCH4 RBFA ME2 TADA1 SF3B2 GINS2 TIMCC HNRNPDL CMC2 LRR1 TP53INP1 GPR65 CMIP ZMYND19 CTDSP2 CENPK IL17RA BMF ZNF467 UNG CALHM2 OSTM1 ZBTB26 CCL22 MRM2 SFPQ ACD PARVB ASNSD1 ACTN1 MPP1 RARA FAM43A PRUNE1 POLD2 FKBP3 DOHH TROAP ENC1 GABARAPL1 NUCLEOLIN WDR26 PRMT1 PYCR3 NAGK RRP1 TCF19 ERF UBA6 UGT3A2 MAPKAPK3 THAP4 FGD2 RPRD2 METTL1 GPR132 MCM4 CXCL8 SAMHD1 RNF19A PUM1 EIF2S2 PNPLA8 SAPCD2 WBP11 ZBTB7B TPRN EBNA1BP2 UBR7 RRS1 CBX3 COPA
Column: 41388_2022_2471_MOESM2_ESM.xlsx-Diff_expr_genes-Unnamed_1
Caption: KD (Fig. 6A): 342 genes were upregulated and 600 downregulated (Fig. 6A and Table **S5**)  Table S5

Paper: PMC7613766
